Gene lists read by software from the paper's tables and supplementary files (Rummagene). Names were converted to human gene symbols, whatever the organism studied; row order is not kept.

Genes (17): POU1F1, PAX8, DUOXA2, LEPR, TG, CDCA8, TSHR, SLC26A4, IGSF1, IYD, DUOX2, SLC5A5, TPO, LHX3, GLIS3, TRHR, TBL1X
Column: Table1.docx-0-Gene

Paper: PMC12666528
